Paper: PMC6013247
Gene lists read by software from the paper's tables and supplementary files (Rummagene). Names were converted to human gene symbols, whatever the organism studied; row order is not kept.

Column: pone.0199108.s003.docx-0-Kinase
Caption: selective against a panel of more than 50 kinases (>475-fold selectivity; see Supporting Information **S1 Table**)  Selectivity of INCB053914 for PIM kinases compared with 56 kinases representative of the kinome [ATP] = 1 mM.(DOCX)  Click here for additional data file
Genes (51): MINK1, PRKAA1, SGK3, RET, BRAF, KDR, KIT, PIM2, MAPK8, CLK3, CHEK1, SRC, CDK2, ZAP70, SYK, DYRK2, DDR2, ROCK1, MAP3K8, STK10, PAK4, TGFBR1, IKBKB, MAPKAPK2, EPHA2, SGK1, LCK, PLK3, AURKA, PTK2, FGFR3, TEK, SRPK3, RPS6KB1, CHEK2, GSK3B, NLK, EPHB4, STK4, HIPK3, FLT3, SGK2, AXL, LRRK2, CHUK, NTRK1, RPS6KA3, CAMK2D, PRKCD, PHKG2, ERBB4
